Source: Rummagene, which extracts columns of genes from supplementary tables. Genes are given as human symbols even where the study used another organism, and not in the table's order.

Genes (6): CDA, NT5C2, RRM1, RRM2, SLC28A3, SLC29A1
Column: v1.xml-Table_3-Gene

Paper: PMC3259218
